Gene lists read by software from the paper's tables and supplementary files (Rummagene). Names were converted to human gene symbols, whatever the organism studied; row order is not kept.

Genes (31): ADAM17 CD36 CD40 CSF1R CTSS CX3CR1 FCGR3A HMOX1 IL10 IL12A IL15 IL1B IL23A IRF5 IRF8 ITGAL LTB MARCO MMP1 MMP3 NFKB1 PTPRC RAET1E RAET1L RELA SIGLEC10 TLR9 TNF TNFSF15 TREM1 ULBP3
Column: pone.0144351.s001.docx-0-Classical
Caption: identify one subgroup of monocytes that diverged from the main populations (Fig 3 and **S1 Table**)  List of genes differentially expressed by the monocyte subgroups.(DOCX)  Click here for additional data file

Paper: PMC4674153
